Paper: PMC8554095
Source: Rummagene, which extracts columns of genes from supplementary tables. Genes are given as human symbols even where the study used another organism, and not in the table's order.

Column: Table4.XLSX-DMGs_DEGs_in_the_CC_vs_HC-The_common_genes_of_DMGs_and_DEGs_among_clinical_and_healthy_group
Caption: Click here for additional data file
Genes (17): MREG, ME3, ACBD7, SLC5A4, PHLDB1, CADM1, ENPP3, CD44, MX2, SDSL, SLC2A2, DTNA, SNX10, MFGE8, GATA4, TNC, SLC27A4

Column: Table4.XLSX-DMGs_DEGs_in_the_CC_vs_SC-The_common_genes_of_DMGs_and_DEGs_among_clinical_and_subclinical_group
Caption: Click here for additional data file
Genes (7): ATP6V0D2, CUBN, SVIL, GATA4, TUFT1, PPARG, CALCRL

Column: Table4.XLSX-DMGs_DEGs_in_the_SC_vs_HC-The_common_genes_of_DMGs_and_DEGs_among_subclinical_and_healthy_group
Caption: Click here for additional data file
Genes (11): TGM3, SCTR, CUBN, SVIL, TNC, CALCRL, PLAC8, PLA2G5, CXCL10, PSAT1, CXCL9
